Paper: PMC10931346
Source: Rummagene, which extracts columns of genes from supplementary tables. Genes are given as human symbols even where the study used another organism, and not in the table's order.

Column: ijms-25-02505.nxml-Table_2-Gene
Genes (7): CYP24A1 CYP27B1 FGF23 FGFR1 FGFR2 RPL37A VDR
